Paper: PMC11881361
Source: Rummagene, which extracts columns of genes from supplementary tables. Genes are given as human symbols even where the study used another organism, and not in the table's order.

Column: 12885_2025_13775_MOESM1_ESM.xlsx-Table_S1-Supplementary_table_S1_Targeted_regions_of_pan-cancer_panel_sequencing
Genes (1009): ALG5 DOCK3 FOXL2 CPSF6 APAF1 ERBB3 IL11RA GLYR1 TSPAN12 NACAD ALK PQBP1 RPL36A UMOD LETM1 ANK2 CYTH4 HGF CSNK1E EIF4ENIF1 ASH2L SLC4A10 ADAMTS5 ALX4 STAT4 SF3B6 PTCH2 PACS2 CCND2 ARHGAP45 DOT1L DNAJC9 MIER2 IGSF9 BRD2 RB1 RICTOR HSPD1 LRP1B KRT9 HPS4 CD300LF ENTPD6 LUZP4 KRTAP5-5 ATP6V0A2 CNTN4 PLAC8 SGIP1 LCN10 FRMPD4 DDR1 EIF1AX ZFR TTN OSBPL10 PHF20L1 ACSM5 SMTN CARMIL3 KTN1 NUP205 SIK3 NOS1 JAK3 COL5A3 CCT3 TSGA10 TUBGCP5 ANKRD36B WDR62 PRKCD CTSF CNOT3 DMXL1 FMN2 ABCA8 SLC13A3 VAV1 TARBP1 MDGA2 PIK3CA PIK3R2 ARFRP1 MICU3 TPTE DNMT3A CSMD1 BSG GATA3 UNC5D KLHL14 LRP4 NELL1 CPSF3 TBX22 ATXN7L2 SMARCB1 TGM2 WASL COPG1 EIF3E REG1B ADGRD1 BRINP3 RARA ANKRD27 CDK12 NARF FRG2B ZNF687 SETD1B TBL1X THBS2 RUBCN DNTTIP1 PDILT PSIP1 LSMEM1 DMXL2 SAGE1 COL6A5 RAB3GAP2 KASH5 TRIM58 NWD1 PSTPIP1 CASP8AP2 GPATCH2 MTA2 CPA1 USP48 EPHA5 RFX3 MYL5 PHACTR3 CD1E MSH6 ATP8B2 EXOC4 FOXA1 HRAS CLEC16A C1S ASTN1 COL5A2 RYR2 TAF1B IFT172 NF2 LRBA KIF13A MTOR FLNC SEC24B FOLH1 CYP4A11 OTOA KIR3DL3 PTPN11 HPS3 LRRC7 HECW1 SETD2 NCKAP1 HDAC4 TMC2 TBC1D5 HECW2 CNGB3 LUC7L2 AXL SLC38A5 ZNF512B AGO2 PRSS1 EFCAB6 EGFR SUPT5H LRRC2 SIM2 SEMA6A TMEM131L TEK ATR DUOX1 RELN SGK1 PGAP1 TRIP11 PRKAA1 PTEN TLE1 COL16A1 KCNAB2 SPOUT1 RAB6A ROCK1 ESR1 CASP8 TTF2 ADGRG5 MTTP PRKN EIF4H LRSAM1 MDN1 KIF26B ADGRD2 PDE2A RASEF P4HB CSF1R PPDPF MBIP RAF1 PIWIL1 SPART SLCO5A1 ALDH2 CCT6B KMT2B CRTAP FATE1 BAP1 PTCD3 THSD7A KMT2C GNAS FCGR2A OBP2B SLC35B2 SRRT NTM ARHGAP35 NRAS POLDIP2 TGM5 ZMYM4 ZSWIM8 SLC38A4 TIMP3 USP34 ATG9B ITIH1 MRPL1 IRS2 SERPINA7 ABCA10 LILRB3 FNIP2 TBP TRUB1 MED23 CDK18 MED12 PTGES3L-AARSD1 ASXL2 TRIO PEX6 LARGE2 TJP3 NTRK1 FGFR3 TNFAIP6 FAM13C GFRAL COL4A6 PRUNE1 CEACAM20 ITGA9 C1orf35 SLC45A1 FLT4 ABCC8 FBN2 KIR2DL3 RARB HLA-DRB5 CDH18 OR6F1 NOS2 MPL JAK2 AGMAT MICALL1 ECHDC1 MYL6 BRCA2 OBP2A HMCN1 KIF1B CTCF CARS1 ZC3H13 TMX3 POLR3B MAEL PLCB4 LARP1 SAG ACSS3 ADD2 INHBA ITPKB BCAS1 TBC1D3 EPB41L2 PLCZ1 PSG2 TCP11 CRKL FRG1 BMAL1 CFAP251 SLC17A8 TMEM120B GOLGA4 ZNF705G MYH4 NFE2L2 CNTN5 PTBP3 CD99 ATAD2B COL14A1 MEFV MITF CCND1 THSD7B PIK3CB SLC8A1 WDTC1 NTRK3 PSMC4 PARP4 DZANK1 HSPA12B PRRX1 SPTA1 DEPDC4 GRIA3 ATP2C1 UCHL3 PLXNA1 CHD6 FLOT2 NUTM1 ALDH1A3 ANO2 UBE4B FIRRM ADAMTS16 IDH2 TCF4 ANKRD28 NAV3 RAC2 NAT10 PMS1 CAMKK1 EFCAB7 SUPT6H LMBR1L NOTCH3 RALBP1 CATIP MCF2L2 SH3BGR EPHA2 MLH3 OCA2 DOCK11 NIPBL SLC30A5 GIGYF1 TP53 TBX15 BTRC FAH NOL4L FMNL3 FAM86B1 MAST1 CDKN1B MGAM KCNH6 MID1 NUDCD2 WWP2 MAPK3 IDH1 ELL3 ROS1 TUBA3C TBC1D21 ITPR1 CTIF ABL1 SI LPCAT4 SLC6A5 CASQ2 LRP2 SCN3A KIFC1 USP12 ACP3 MSH3 IMPG1 RPS6KA1 AURKB KIAA0319 ADAMTS19 COASY CRACDL BRCA1 MUS81 BRWD3 NBPF1 ATP10D DIAPH1 DHCR24 ABCF2 CDK19 EPB41L4B ACER2 SMARCA4 MYH9 CSN3 RPTOR ARHGEF7 TYK2 ZNF705B TESC RNF43 CRYBG3 STAT3 SGPL1 METTL5 SAFB2 PDRG1 CLCN7 GNA11 VHL ADGRL3 RCC1 ITFG2 CACNA1E LMAN1L HYDIN ABL2 MORC1 PTGS2 ITGA8 PCYT1A DMD EXOC7 PAGE1 PCNX2 SLC43A1 SHISA4 INPP5J SCN9A XPO4 ITM2A OTOGL TSLIG1 EEF1A1 TCF20 AK5 MDM2 MYH8 TNS3 HECTD4 DNAH5 SPPL2A ERCC1 GPS2 COL19A1 CHD3 PPA1 CACNA1A PTPRM BMPR1B HAP1 ARHGEF1 CHEK1 SMO GPAT2 U2AF1 QRICH2 GALNT13 STK11IP TRIML1 SNTG1 FNDC4 KLHL1 F9 NMI KLK1 AKT3 DDB1 MLPH MROH2B TNR EZH2 TOP1 AKR1C1 CLINT1 NRXN1 TP53BP1 MYO3A PSMB1 RHOA NCOR1 RPL22 ESD EXOC5 TMEM94 SGCZ RAB1B INPP4B ERBB4 BRSK2 SIM1 TPH2 ACE CBX4 STAT1 BRAF MET USP39 MTM1 RBMX PMS2 MORN1 DHX9 SULT1A4 AR GAB3 ARAF ACOT11 FLT3LG ATXN2 ZNF563 DCLK2 KIT NOTCH4 HDAC6 OBI1 TLL1 DDR2 CDH1 HOMER2 VILL WSCD2 KCNQ2 VIT FLT3 CCDC17 CRTAM RREB1 MAN2A1 TSR2 RRP7A PI4KB BLOC1S1 CD274 SPPL3 DGKK SLC25A1 COL5A1 ATM PIP5K1C VEZF1 CEMIP APC VSIG4 CDKN1A SYNE2 XBP1 SPINT1 ITLN2 CDK4 KIF5B SPATA13 POM121L12 PIK3R1 CGN EYA4 SEC14L4 APMAP TPMT AURKA SLC38A12 DDX24 PHYH EPHB1 ZFC3H1 TIGAR CARS2 MYH2 UGT8 CDK13 RUNDC3A KIFAP3 LILRB4 LRRD1 SELP ADAMTS20 AQP12A FBXW7 TMPRSS2 FANCC RYR3 CDK8 SRC MAP2K1 VPS13A REC8 ETV6 ZDHHC11 MAPK1 PPIL2 HLA-DRB1 F8 MTR CNOT4 ADAM33 COL9A1 FSD2 COL26A1 PRKDC KDM6A ZNF541 PIP4K2C FGFR1 FAM114A2 GKN2 FGFR2 PDGFRA ZNF350 HID1 BTK ANKRD13D ZNF614 CCNE1 TMEM87A LTBP1 PPP4R4 FAT1 KRAS MYH15 BRD3 ENPP2 LRRFIP2 KIAA1191 PTCH1 SPAG16 DPP10 ATP10B LRRC72 PRKX IGF1R H3C2 ZNF711 RNF215 ELAVL3 MRPS18B ZNF385A DCST1 AGTPBP1 ANKRD30B MBTPS2 MLH1 PTPRA CNTNAP3B L3MBTL1 NUP210 FGFR4 PPFIBP2 PYHIN1 SCN10A NRXN2 TIMM44 MSI1 XRCC1 TNNT1 SSH2 TFDP1 ARHGAP40 STK31 EFNA5 COL25A1 FRMPD2 CDK11A USP45 COL1A1 FOXJ2 ABCB7 TBC1D1 AHCTF1 HNF4A PTPRD RUNX1 CELA2B ZAP70 PSG5 TMEM80 PCLO GAD2 LGALS13 MSH2 SSBP3 RPUSD4 TBX3 TMTC4 DNAJC11 EIF2B5 NOP2 CDH24 SLC4A4 STX3 FUNDC1 AP1G2 NXF1 KEAP1 C1QA ADGRA3 WLS ZNF804B GUCY1A1 TRMT112 TNFSF4 CADM2 CD5L PKHD1 TPCN1 MYCBP2 PRKACA PCNT SIDT2 CECR2 FLT1 PSMB5 DRC11 FAM131B ADAMTSL1 PDK1 ATP12A PDE1C FAM135B LIPN MAPKAPK3 FLCN SLC5A1 NT5C3B SYNE1 RERE IL1RAPL1 STAG2 PCSK5 IBSP TMEM132D TRIM51 GOLM2 OVCH1 UNC13D BAX MYD88 MAP2 SF1 ARFGAP1 PLEC ACSL1 CTNNB1 TSC1 U2AF2 TUBGCP4 SEH1L ELP1 ERG EIF3I CFAP44 FCGR2B MYBPC2 CDK14 GUCY2C CBL NOTCH1 TEX35 SLC26A3 LCTL NCOR2 ERBB2 POLRMT EXOC6 APLP2 UCK2 SH2D3A SPRED1 ST18 NEK5 RPS5 AP3B1 PREB DNAH9 CYRIB MCOLN2 MYOM1 POTEG HCN1 WDR44 PABPC4 XPO5 JAK1 HAAO EPS8L3 XPO1 DDX3X MS4A1 SYCP2L ADAM23 GRIK2 NCF2 C19orf38 FAN1 ANKRD30A POLE PLK2 PKLR MYB PPP1R17 CHD4 ST6GALNAC1 IKBKE EDN1 GMDS MAP3K1 DLST DNAH10 FAM177B BRD4 AMOT AKT1 BTNL3 CDS1 ULK3 KDR EXTL3 EPHA3 NLRC3 THEM5 RAPGEF2 FCGR3A WAS TMEM145 PDGFRB KDM4A CNTN1 UBE2Q1 GAB2 MAP2K4 SAMD8 GINS4 BBS9 AKT2 PREX2 OR4C6 SLC2A2 RBM6 SH3PXD2A RET PDE4DIP ADAMTS12 CHEK2 VPS33B WDR72 ETNK2 METTL14 POLR2J TNN CYP3A4 AP1B1 CDK6 SYNJ2 UBASH3A FDCSP MAGI1 TSC2 DHDDS HACD3 RPS6KB1 BCR THOC1 GLB1L3 PCK2 MAP4K1 ZNF414 TRPC5 PLOD3 DKC1 NBPF10 HAUS6 IL7R COL6A6 CDKN2A CACNA1D GNAQ CBFB KRT2 BCL2L11 ZNF143 HDAC1 BCAS2 COPA CNKSR2 CATSPER2 SF3B1 COP1 PAEP OR4A15 MDM4 DYSF DRGX PSMC6 IL27RA SF3B3 C9orf43 CYRIA CSPP1 STAT6 PDIA5 TMEM247 SLC25A30 CTNNA2 ZC3H7B RHEB TERT MAPRE3 MYC OR5L2 OR2T4 TSKS NOTCH2 CCDC159 BCL2 IL13RA2 PTPN13 MAP2K2 GIPR ACTL6B CAPRIN1 PRKAG3 STK11 ARPC4-TTLL3 APPL2 SCN7A MCL1 COL4A5 CDH26 CDKN2B MUC5B UNC13A BRF1 NLRP4 CCND3 SYK NF1 DPP4 CYP2A13 PKD1L2 SLC17A6 PPEF1 MYLK2 VEGFA PALB2 FSHR FRMD4A EMSY FAM3A TGDS TIMD4 CISD3 SORCS3 TMED8 HAUS5 FASTK GNPTAB TYRP1 MRPL24 EFCAB5 CSMD3 TRIM33 GABRD NLGN3 GALNT14 SLC35B4 POLR3GL AKR1B10 FUBP1 CNTNAP5 CD9 CHI3L1 PDCD6 LCT TAF6 SDK2

Column: 12885_2025_13775_MOESM1_ESM.xlsx-Table_S5-Supplementary_table_S5_A_list_of_afatinib-associated_genes
Genes (252): SCN3A MAP4K2 CHRM1 MAP3K2 PHKG1 GUSB GPR17 BMX EPHA3 MAP4K5 RORB CYP3A4 PHKG2 HTR2A TOP2A SCN4A TEC KDR PREP LRRK2 TRIM24 DYRK1B PIK3CB CD38 PDE3B MAP2K7 STK17A KAT6A PTEN SCN2A ADAM10 PTK6 KLF5 CASP6 EPHB4 KLK7 ERBB4 TESK1 PSMB9 ITK CLK4 MET MCHR1 HDAC7 GRM4 PIK3R1 NFE2L2 SLC1A3 ACVR1 CSNK2B ARF1 RPS6KA6 EGFR HRH3 PDGFRB LGALS3 TGFBR1 GLRA1 ABL2 HDAC3 SLC6A5 PIK3CD ROS1 GLO1 TFPI ERBB2 EPHA8 TGM2 PIK3CG BRAF IDH1 IRAK4 MKNK1 DUT MAPK8 SLTM STAT1 BLK GRK5 SBK1 NR1I2 HCK PDGFRA MAPK10 SOAT1 MAP3K19 HDAC4 BMP2K CDK4 EML4 MST1R CACNA1H MAPK14 RIPK2 CHRM2 CXCR6 GSTP1 PTGS2 TIE1 STK10 MINK1 HDAC1 FAAH NFKB1 MAPK1 GPRIN1 HDAC10 C5AR1 GRIA2 NR3C2 HDAC9 SLC2A1 AURKB UHRF1 EPHA1 TYRO3 CIT PKN1 HDAC11 ITGB1 EPHB1 EPHA6 ERBB3 HTR7 CSNK1E TDP1 FPR2 QRFPR CDC25C FGR JAK3 APEX1 KEAP1 HDAC2 RET PIK3CA IDO1 CHRM3 PSMB2 KIT F13A1 SLC1A1 TXK S1PR2 EPHX2 EPHB6 SCD ENPP2 CHKA KDM1A FLT3 RXFP1 HTR2C SERPINE1 SLC6A2 P2RX4 MAP3K7 DOT1L SLK MAP2K1 TNIK EPHA4 SRC SLC1A2 CTSS CDC25B MAPK9 GAK DUSP3 PTK2B CCR1 TMPRSS6 MAP3K20 AURKC DVL2 PSMB1 LYN MAP3K4 NOS2 BACE1 GPR35 AHCY FFAR4 EPHB2 HIPK4 CAPN1 PLAT NR1H4 ACACB CASP8 IRAK1 DDR1 DHFR PTPN11 CCR2 KRAS PRCP CSK PDE3A ALK AKR1C3 GPR55 GRIN1 P2RX7 NUP62 SCN5A CDK1 ENPP1 HDAC5 BMPR1B DYRK1A GLS ABL1 NRG1 PTPN1 ATG4B AXL CFTR DXO SLC9A1 ZAP70 NT5E NOX1 MAP2K2 MAP3K3 FYN MKNK2 RIOK1 ARF3 EN1 FLT1 MAP2K5 DYRK2 LCK HUNK YES1 FASN BTK LTK FRK RPS6KA1 NTRK3 TGFBR2 PTGS1 CSNK1D GBA1 IRAK3 STK36 ULK3 AKR1B1 SIK2 MAPKAPK2

Column: 12885_2025_13775_MOESM1_ESM.xlsx-Table_S6-Supplementary_table_S6_A_list_of_icotinib-associated_genes
Genes (232): KCNH2 TBK1 PSMB1 EPHA3 ATG4B AXL BLM SOAT1 YES1 RIPK2 GRB2 DMPK GGPS1 MERTK DDR1 NFKB1 LTK ZAP70 MAPK8 CHUK COQ8A CDC25C HDAC4 RIPK4 HRH3 SLC2A1 MAPK9 CSK MAP3K14 TRIM24 FPR1 EPHB1 ULK3 ERBB4 GPR6 KIT APEX1 EGLN1 CDC42BPG CIT APP AURKB AURKA FAAH MAOB GBA2 TLR8 ADAM10 CHRFAM7A MAPK4 FGFR1 PDE3A EPHA5 CTSB CARS1 NR3C1 DPP8 KLK1 GAK MAP2K5 MC5R ICMT CDK4 THRA MINK1 F13A1 NOS2 SLC6A2 SLK TOP2A FYN SLTM LCK TYRO3 ALK DAPK3 ABCG2 GPR84 CAMK2D EIF2AK4 PDGFRB PPARG LGALS3 GPBAR1 CXCR4 PLK4 ABL1 GPR17 TMPRSS6 EPHB6 HDAC5 PDGFRA HDAC7 MIF SRC NFE2L2 MAPK10 EIF2AK2 MAP3K3 STK10 BLK KDR BMP2K SBK1 TNNI3K GLRA1 EGFR GSTP1 PDE3B P2RX4 TTK PDE4B CHRNB4 KDM1A HCK COQ8B STK17B TACR2 EPHB4 PIP4K2C NR3C2 NR1H4 DUSP3 GRM5 ERBB2 CDK1 FLT4 FLT1 HDAC11 CAPN1 ITGB3 CSNK1D GLS HDAC10 FGFR2 CLK4 EPHA7 SIK2 SLC1A3 CTSS TIE1 DHFR SCD CHRM1 PIK3CB PDE5A CTSL TXK JAK2 EPHA8 FOLH1 CREBBP CSNK1E STK36 GRK4 CDC25B MAP3K2 CHRNA7 SRPK3 MKNK1 PROC MAP3K19 SLC9A1 NTRK3 TOP1 CSNK2B FLT3 TNIK APLNR GRM4 LYN C5AR1 GABRA1 CYP2C19 TBXA2R HDAC9 EPHA6 AAK1 SERPINE1 RET MMP12 ABL2 SCN5A TYK2 HIF1A KEAP1 FABP4 NOS1 ITGB1 PDE4A FRK NPC1 NR1I2 PTPN11 CDK2 MKNK2 PHF8 AURKC FGR KDM4C TNK1 GLO1 PDE11A FPR2 SCN3A DUT STAT1 PRCP MYLK2 PTGS2 RORB LRRK2 FBP1 CTSD DCUN1D1 PTGS1 NOX1 RPS6KA4 ERBB3 LDHA NNMT JAK3 SLC6A5 DXO HDAC2 BRD2 STK17A ENPP1 DYRK2 KLF5 HIPK4 MET
